Paper: PMC9886283 (part 41 of 238)
Gene lists read by software from the paper's tables and supplementary files (Rummagene). Names were converted to human gene symbols, whatever the organism studied; row order is not kept.

Column: Table1.XLSX-target_module_up_symbol-Unnamed_216
Caption: Click here for additional data file
Genes (2425): AAAS AAK1 AAMDC AAR2 AARS1 AATF ABCA1 ABCC5 ABCE1 ABCF2 ABHD2 ABHD3 ABHD4 ABHD6 ABHD8 ABI1 ABITRAM ABTB2 ACAA1 ACAA2 ACACA ACADS ACAN ACAT1 ACBD3 ACBD4 ACKR4 ACLY ACOT11 ACP6 ACSL1 ACSL3 ACSM5 ACTMAP ACTR10 ACTR1B ACTR3B ACTR5 ACVR1 ACVRL1 ACYP1 ADAM11 ADAM17 ADAM30 ADAMTSL3 ADAT1 ADCY2 ADCY9 ADD2 ADGRB1 ADGRB2 ADGRE5 ADGRG1 ADGRG2 ADGRL3 ADH5 ADI1 ADIPOR2 ADM2 ADO ADORA1 AFDN AFG3L2 AGBL2 AGL AGO4 AGR2 AHI1 AHNAK AHSA1 AIF1 AJAP1 AK1 AK2 AKAP1 AKAP6 AKAP7 AKAP8 ALDH18A1 ALDH1A3 ALDH9A1 ALG3 ALG6 ALKBH1 ALOX12 ALOX15B ALOX5AP AMD1 AMDHD2 AMOT AMPD1 AMPH ANAPC10 ANAPC13 ANAPC5 ANGEL1 ANKEF1 ANKMY1 ANKRD10 ANKRD11 ANKRD12 ANKRD26 ANKRD36 ANKRD49 ANKRD6 ANO1 ANO2 ANOS1 ANP32A ANP32B ANP32E ANXA11 ANXA7 AOC2 AP3D1 AP5Z1 APBB3 APOBEC2 APPBP2 ARF1 ARFGAP1 ARFIP2 ARHGAP19 ARHGAP25 ARHGAP26 ARHGAP33 ARHGAP35 ARHGAP44 ARHGAP6 ARHGDIA ARHGEF12 ARHGEF2 ARHGEF4 ARHGEF7 ARK2N ARL14 ARL4C ARL5A ARL6IP1 ARL8B ARMC1 ARMCX2 ARPC1B ARPC4 ARPC5 ARPC5L ARSA ARSB ARSD ARSF ART4 ASAP1 ASAP3 ASF1B ASIC2 ASPM ASPN ASPSCR1 ASTN1 ATAD3A ATF1 ATF4 ATF5 ATF7IP ATG101 ATG3 ATG4A ATIC ATMIN ATOSB ATP1A1 ATP1B1 ATP2B1 ATP2B2 ATP5F1C ATP5F1D ATP5IF1 ATP5MC1 ATP5MJ ATP5PF ATP6V0A1 ATP6V0D1 ATP6V1B2 ATP6V1C1 ATP6V1D ATP6V1E1 ATP6V1F ATP6V1H ATP8A1 ATP8B2 ATR ATRNL1 AURKA AURKB AUTS2 AVPR1A AXIN1 B2M B3GALT4 B3GAT3 B4GALT3 B4GAT1 BACE1 BACE2 BACH1 BACH2 BAG3 BAZ2B BBC3 BBS4 BBS9 BCAS1 BCAT2 BCL2L10 BDH2 BEAN1 BECN1 BICC1 BIRC2 BIRC5 BLMH BLNK BLVRA BMAL1 BMERB1 BMP4 BMPR2 BMS1 BNC1 BNC2 BNIP2 BNIP3L BRAF BRAP BRCA1 BRCC3 BRD1 BRD8 BRD9 BRF1 BRINP1 BRSK2 BSDC1 BTBD3 BUB1 BUB1B BUB3 BUD23 BYSL C14orf93 C1GALT1 C1orf159 C1orf174 C1orf50 C1orf54 C2CD2L C2CD5 C2orf42 C2orf68 C2orf72 C3orf18 C5orf15 C6orf47 C9orf40 CA4 CA5B CA6 CAB39L CACNA1I CACNB3 CACNG2 CACNG3 CACYBP CALCOCO1 CALM3 CALML3 CALU CALY CAMK1D CAMK1G CAMK2G CAMKV CAMP CAND1 CANT1 CAPN1 CAPN11 CARD14 CARM1 CASC3 CASK CASP10 CASP2 CASP3 CASP5 CAT CBFA2T2 CBFA2T3 CBLB CBLC CBLL1 CBS CBX3 CBX4 CCDC121 CCDC177 CCDC28A CCDC57 CCDC59 CCDC88C CCDC92 CCL11 CCL18 CCL19 CCL2 CCL22 CCL8 CCNA1 CCNA2 CCNB2 CCND1 CCNF CCNG1 CCNH CCNJL CCNL2 CCNO CCR1 CCR4 CCRL2 CD151 CD164 CD2 CD28 CD320 CD3E CD68 CD7 CD79B CD86 CDC123 CDC25B CDC42 CDCA4 CDH20 CDH22 CDH3 CDIP1 CDIPT CDK1 CDK10 CDK13 CDK14 CDK19 CDK3 CDK5 CDK5R1 CDK5RAP2 CDK6 CDK7 CDKL3 CDKN1A CDKN3 CEACAM6 CEBPD CEBPZ CELF1 CEMIP2 CENPC CENPN CENPO CEP55 CEP68 CEP76 CEP83 CERK CES1 CFAP44 CFAP46 CFAP69 CGREF1 CGRRF1 CHAF1B CHD8 CHEK2 CHMP6 CHN1 CHORDC1 CHRNA10 CHTOP CHUK CIAO3 CIB2 CKLF CKS2 CLCN6 CLCN7 CLDND1 CLEC10A CLEC3B CLIC5 CLK3 CLP1 CLPB CLPX CLTB CLTCL1 CMTM6 CNDP2 CNIH1 CNKSR2 CNN1 CNN2 CNN3 CNNM2 CNNM4 CNOT2 CNOT4 CNP COA1 COA3 COL13A1 COL14A1 COL15A1 COL16A1 COL1A1 COL1A2 COL21A1 COL4A2 COL8A1 COLEC12 COMMD4 COPB2 COPZ2 COQ2 COQ7 COQ8A CORO1A CORT COX17 COX7A2 CPLANE1 CPSF6 CPVL CRB1 CREB3L2 CREG1 CRHR1 CRIP1 CRISP3 CROT CRTAP CSF3 CSGALNACT1 CSGALNACT2 CSNK1G1 CSRNP2 CST6 CSTA CSTB CSTF2 CTBS CTH CTIF CTNNAL1 CTNNBIP1 CTNND2 CTPS1 CTR9 CTSC CTTN CUL4B CUL9 CUTC CXCL1 CXCL10 CXCL14 CXCR4 CYB561D2 CYBRD1 CYFIP2 CYP1B1 CYP3A5 CYP46A1 CYP4F11 CYTH1 CYTH2 CYTH3 CZIB DAG1 DAGLA DAP DAPP1 DBF4 DCAF17 DCBLD2 DCLK2 DCPH1 DCPS DCTD DCTN3 DCTPP1 DCUN1D4 DDB2 DDI2 DDIT3 DDO DDT DDX11 DDX31 DDX41 DDX42 DDX46 DDX47 DDX50 DDX56 DDX60 DELE1 DENND1B DENND2A DENND4A DENND4B DENND4C DENR DEPDC5 DERA DERL1 DERL2 DEXI DFFB DGCR2 DGUOK DHDDS DHODH DHRS1 DHRS7 DHRS9 DHX15 DHX30 DHX58 DIAPH1 DIMT1 DIPK1A DIPK2B DKC1 DKK3 DLC1 DLD DLG3 DLG4 DLGAP5 DLK2 DMAC2 DMAC2L DMTF1 DNA2 DNAI2 DNAI4 DNAI7 DNAJA2 DNAJB1 DNAJB2 DNAJB5 DNAJB9 DNAJC1 DNAJC10 DNAJC11 DNAJC15 DNAJC22 DNAJC6 DNAL4 DNALI1 DNM1 DNMT1 DOCK4 DOK5 DOLK DPM1 DPP4 DPYSL3 DRC11 DRC9 DRG1 DSCAM DSP DUS4L DUSP1 DUSP4 DUSP6 DUSP8 DYNC1H1 DYNLL1 DYRK1B DYRK2 DYRK3 DYSF DZIP1 E2F4 E4F1 EBAG9 EBLN2 EBNA1BP2 EBP ECD ECI2 ECM2 EDEM1 EDN3 EED EEF1A1 EEF1E1 EFCAB11 EFCAB14 EFCC1 EFHD2 EFL1 EFNA4 EFS EGF EGLN3 EGR4 EHD1 EHD4 EHHADH EIF1B EIF2AK3 EIF2B1 EIF3B EIF3F EIF3J EIF3L EIF4EBP1 EIF4G1 EIF4G3 EIF5A2 ELAVL3 ELAVL4 ELF1 ELF5 ELK3 ELK4 ELOC ELOVL6 ELP1 EML3 EMSY EN1 ENDOG ENPEP ENTPD1 ENTPD7 ENTREP1 ENTREP3 ENY2 EP400 EPB41L2 EPB41L4A EPN2 EPPK1 EPS15 ERAP1 ERAP2 ERBB4 ERCC2 ERG28 ERN1 ERO1A ESD ETFB ETV6 ETV7 EVL EXO1 EXOC7 EXOSC4 EXOSC8 EXOSC9 EXPH5 EXTL1 EYA1 EZH1 EZH2 F2R FABP5 FABP7 FAF2 FAIM FAM107A FAM117A FAM131B FAM149B1 FAM20B FAM222B FAM234B FAM53C FANCG FAR2 FARP1 FASTKD4 FAT2 FBL FBXL12 FBXL18 FBXL2 FBXL6 FBXO11 FBXO28 FBXO5 FBXO7 FBXW4 FCGBP FCGR2B FCN3 FDXR FEM1C FEN1 FERMT2 FEZ2 FGD1 FGD6 FGF12 FGF5 FGL2 FHIT FHL2 FHL3 FHOD3 FIBP FIG4 FKBP14 FKBP1B FLG FLII FLOT2 FLT1 FLT3LG FLT4 FMR1 FOCAD FOLR3 FOXC1 FOXF2 FOXI1 FOXJ2 FOXM1 FOXO4 FOXP3 FPR3 FRMD4B FRMPD1 FRMPD4 FSD1 FUT8 FUT9 FXYD3 FXYD5 FZD7 GAA GAB1 GABARAPL2 GABBR2 GABRA1 GABRA4 GABRG2 GAL3ST1 GALC GALNT1 GAN GANAB GARRE1 GATA3 GATD3 GATM GBX2 GCAT GCC2 GCDH GCK GCNT1 GDAP1L1 GDAP2 GDI2 GDPD5 GFOD1 GFOD2 GFUS GGH GGNBP2 GGT5 GINS2 GIPC1 GIT2 GLB1 GLDC GLOD4 GLRX GLUD1 GLUL GM2A GMPPA GNA13 GNA15 GNAI1 GNAI2 GNB2 GNB5 GNG13 GNG4 GNG5 GNL2 GNL3L GNRH1 GOLGA3 GOLGA4 GOLGB1 GOLIM4 GOLT1B GOT1 GPALPP1 GPATCH2 GPATCH3 GPATCH8 GPC1 GPER1 GPLD1 GPM6B GPNMB GPR157 GPR161 GPR162 GPR22 GPR37L1 GPR4 GPR63 GPRC5A GPRIN2 GPS1 GPX4 GRB10 GREB1L GREM1 GRHL2 GRIA4 GRIK1 GRIN1 GRK5 GRM3 GRM5 GRP GRWD1 GSDMB GSK3A GSN GSPT2 GSS GSTA3 GSTA4 GSTK1 GSTZ1 GTF2E2 GTF2H5 GTF3A GTF3C2 GTSE1 GUF1 H1-0 H1-2 H1-3 H2AC18 H2AX H2BC21 H2BC5 HACD3 HAPLN2 HAUS5 HBB HCCS HCFC1 HCK HDAC1 HDAC2 HDAC5 HDAC6 HDC HDLBP HEATR1 HEATR3 HECTD3 HEMK2 HERPUD1 HES2 HHEX HIC2 HIF3A HIVEP2 HLA-DMA HLA-DQB1 HLTF HMGA2 HMGCR HMGN2 HMOX1 HNRNPA2B1 HNRNPAB HNRNPD HNRNPDL HNRNPF HNRNPL HNRNPR HOMER2 HOXA10 HOXA6 HOXC11 HOXC6 HOXD9 HPF1 HPRT1 HPS1 HRH3 HS1BP3 HS2ST1 HSD17B10 HSF2 HSF4 HSP90B1 HSPA12A HSPA14 HSPA4 HSPB7 HSPBAP1 HTATSF1 HTR1E HTT HYAL4 HYOU1 IARS1 ICAM1 ICAM3 ICMT ID2 IDH2 IDH3A IDS IER5 IFI35 IFIT1 IFITM2 IFNAR1 IFNGR2 IFT25 IFT27 IGBP1 IGF2BP2 IGF2R IGFBP2 IGHMBP2 IGSF3 IGSF6 IK IKBKB IKBKE IL10 IL10RA IL13RA1 IL1B IL20RA IL32 IL33R IL36R ILRUN IMP3 IMPA2 ING4 INPP1 INPP4A INPP5J INSIG1 INSL3 INTS13 INTS3 INVS IP6K2 IPO7 IQCB1 IQCE IQGAP1 IQSEC2 IQSEC3 IREB2 IRF1 IRF2 IRF6 IRF7 IRF9 IRX4 IRX5 ISCU ISYNA1 ITCH ITGA10 ITGA2 ITGA7 ITGAX ITGB5 ITGB6 ITIH3 ITK ITPK1 ITPKA ITSN2 JADE2 JHY JMJD6 JOSD1 JPT1 JRKL KALRN KANK3 KANSL2 KARS1 KAT2A KAT5 KAT6B KATNBL1 KBTBD2 KCMF1 KCNA1 KCND1 KCND2 KCNJ3 KCNJ4 KCNJ9 KCNK10 KCNK12 KCNK15 KCNMB1 KCNN4 KCTD15 KCTD17 KCTD5 KCTD7 KDELR2 KDELR3 KDM3A KDM4B KDM6B KHDRBS1 KHDRBS2 KIAA0319 KIAA0513 KIAA0753 KIAA1549L KIF14 KIF18B KIF20B KIF2A KIF2C KIF3A KIF5C KITLG KLF11 KLF6 KLF7 KLHL12 KLHL18 KLHL21 KLHL24 KLHL36 KLHL9 KLK12 KLKB1 KLRG1 KMT5A KPNA1 KPNA2 KPNA4 KPNA6 KREMEN2 KRT32 KRT37 KRT7 KRT9 KYNU LAGE3 LAMA3 LAMB2 LAMC1 LAMC3 LAMTOR2 LAMTOR5 LANCL1 LARP6 LARS2 LBR LCN2 LCOR LDAH LDHB LDLR LEMD3 LEPROTL1 LFNG LGALS3 LGMN LHPP LIG1 LIG4 LILRA5 LIMA1 LIMK2 LIMS2 LIPA LITAF LLGL1 LMBRD1 LMNB2 LMO4 LMOD1 LNPEP LONRF3 LOX LOXL1 LPP LRBA LRIG2 LRP12 LRP4 LRPAP1 LRPPRC LRRC2 LRRC20 LRRC59 LRRC8B LRRN2 LSM1 LSM3 LSM4 LSM6 LSM7 LTB4R LTF LY6D LYN LYPLA1 LYPLA2 LYRM4 LYST LYVE1 LYZ MACF1 MACO1 MAD2L1BP MADD MAGED2 MAK MAK16 MAL MAMLD1 MAN2A1 MAN2B2 MANBA MANEA MAOA MAP2K2 MAP2K3 MAP3K10 MAP3K11 MAP4K3 MAP7D1 MAPK1 MAPK13 MAPK1IP1L MAPK6 MAPK8 MAPK8IP2 MAPKAP1 MAPKAPK2 MAPRE3 MAST2 MATCAP2 MAU2 MB MBD2 MBD4 MBP MBTD1 MC4R MCAM MCC MCL1 MCM3AP MCOLN1 MCOLN3 MCTP2 MCUR1 ME2 MECP2 MECR MED1 MED12 MED16 MED24 MED25 MED28 MED6 MEF2A MEF2D MEIS2 MELK METAP1 METRN METTL13 METTL17 METTL22 METTL25B METTL4 MGAT2 MGAT3 MICA MICALL1 MINDY1 MIOS MKRN2 MLLT11 MLST8 MLX MMACHC MMP12 MMP17 MMP24 MMP27 MMP28 MMP3 MMS19 MNAT1 MNT MOAP1 MOB3B MOCS1 MOK MORF4L1 MORF4L2 MOSPD2 MPC2 MPP2 MPPED1 MPRIP MPZL1 MPZL2 MRM1 MRNIP MRPL12 MRPL15 MRPL17 MRPL20 MRPL23 MRPL3 MRPL4 MRPL40 MRPS12 MRPS22 MRPS30 MS4A2 MS4A4A MSH2 MSRB2 MTA1 MTA2 MTAP MTERF4 MTF2 MTHFD2 MTM1 MTR MTRF1 MVP MXD1 MXRA8 MYBL1 MYC MYF5 MYH11 MYL5 MYLK MYLK3 MYO1B MYO1F MYO5A MYO7A MYOM1 MYRIP MZF1 NAA16 NAA50 NAAA NAE1 NAGA NAGPA NALF2 NAMPT NAP1L1 NAT9 NBEA NBN NBR1 NCAM1 NCAN NCAPG NCAPH NCDN NCF2 NCOA1 NCOA2 NCOA3 NCR3 NCS1 NDC1 NDFIP1 NDNF NDST1 NDST3 NDUFA3 NDUFAF3 NDUFC1 NDUFS8 NDUFV1 NEB NECAB2 NECTIN1 NEDD4 NEDD4L NEIL3 NEK1 NEK4 NELFA NELL2 NEMP1 NEU1 NEU3 NEURL1 NEUROD6 NFIL3 NFKB1 NFKBIA NFKBIE NFKBIL1 NHLH1 NHP2 NINJ1 NIPAL2 NIPAL3 NIPSNAP3B NKAIN1 NKRF NLGN3 NLRP1 NME3 NME5 NME7 NMNAT2 NMRK1 NNAT NNT NOC3L NOL3 NOS3 NOTCH1 NOTCH4 NOVA2 NPC2 NPRL3 NPTN NPTX1 NR1H2 NR2F2 NR4A2 NR4A3 NR6A1 NRAS NRCAM NREP NRGN NRIP2 NRN1 NRSN2 NRXN3 NSFL1C NSUN5 NT5DC3 NUAK1 NUCKS1 NUDT3 NUP155 NUP62 NUP85 NUP93 NUP98 NUPR1 NXF1 NXT1 NXT2 OAZ1 ODR4 OGFOD2 OLAH OLIG2 OMD OR10H3 OR12D3 ORAI2 ORC2 ORC3 ORMDL2 OSBP OSBP2 OSBPL2 OSBPL9 OSER1 OSGEPL1 OTUD4 OXSM P2RX1 P3H1 P4HA1 P4HTM PAAF1 PACC1 PACS2 PACSIN3 PADI2 PAFAH1B1 PAFAH1B3 PAFAH2 PAIP2B PAK2 PAK6 PALB2 PALM PALMD PAN2 PARK7 PARP11 PARP2 PARP3 PARP8 PASK PAWR PAXBP1 PBK PBX3 PBXIP1 PC PCBD1 PCBP4 PCCA PCCB PCDH1 PCDH8 PCDHB11 PCGF1 PCGF2 PCK1 PCLO PCP4 PCYT1A PDCD11 PDCD1LG2 PDE1B PDE4A PDE5A PDE6B PDE8B PDGFRA PDGFRL PDIA2 PDIA3 PDIA4 PDIA5 PDLIM2 PDP1 PDPK1 PDXK PDYN PEA15 PEBP1 PEPD PES1 PEX1 PEX11A PEX12 PFAS PFDN4 PFDN5 PFKFB3 PGAP6 PGD PGP PGPEP1 PGRMC1 PHB1 PHC1 PHC2 PHF10 PHF2 PHF20L1 PHF21A PHF24 PHGDH PHKA1 PHKB PHKG1 PHLDB1 PI4KA PIAS2 PICK1 PIDD1 PIGH PIGT PIGV PIGZ PIK3C3 PIK3CA PILRA PIM1 PINK1 PIP4K2B PIP4K2C PITPNM1 PITRM1 PJA2 PKM PKN1 PKNOX1 PLA2G15 PLA2R1 PLAAT3 PLCB4 PLCL1 PLEKHA2 PLEKHA6 PLEKHB1 PLEKHB2 PLEKHF2 PLEKHJ1 PLK3 PLP1 PLPPR4 PLXNA1 PLXNA3 PLXNB2 PLXNB3 PLXNC1 PMAIP1 PMM1 PMP22 PMPCA PNISR PNKP PNMA1 PNMA8A POGK POLDIP2 POLE POLE2 POLR2A POLR2D POLR3C POLR3D POM121 POP1 POP4 POP5 POP7 POR POU3F3 PPARD PPAT PPBP PPCS PPIA PPIF PPIH PPOX PPP1R10 PPP1R14B PPP1R15A PPP1R37 PPP1R3A PPP1R3C PPP1R8 PPP2R1A PPP2R3B PPP2R5B PPP3CC PPP4R3A PPWD1 PRC1 PRDM10 PRDM13 PRDM2 PRDM5 PRELP PREP PREPL PRG4 PRICKLE3 PRKAA1 PRKAA2 PRKAB1 PRKAB2 PRKAG2 PRKCD PRKCG PRKCI PRKCQ PRKDC PRKG1 PRKN PRKX PRMT1 PRMT3 PRMT5 PRMT7 PROM1 PRPF38B PRPS2 PRR15L PRR36 PRR5 PRRC2C PRRX2 PRSS16 PRSS23 PSAP PSEN2 PSKH1 PSMA1 PSMA3 PSMA4 PSMB1 PSMB4 PSMB7 PSMD12 PSMD5 PSME1 PSME3IP1 PSMF1 PSMG1 PTAFR PTBP2 PTBP3 PTCD2 PTDSS1 PTGDR PTGES PTGES3 PTGS1 PTH1R PTK2 PTK2B PTOV1 PTPN1 PTPN11 PTPN22 PTPN9 PTPRE PTPRO PTPRR PTTG1 PWP2 PXMP4 PXN QDPR QPCT QSER1 QTRT2 RAB11A RAB11FIP1 RAB11FIP2 RAB21 RAB27A RAB31 RAB33B RAB36 RAB40C RAB5B RABEP2 RABIF RACGAP1 RACK1 RAD51AP1 RAD54B RAD9A RAE1 RALGDS RALGPS1 RAMP3 RAP1GAP2 RAP1GDS1 RAPGEF3 RAPGEF4 RAPGEFL1 RASA1 RASGRF1 RASGRP1 RBBP4 RBBP7 RBBP8 RBCK1 RBFOX2 RBKS RBM28 RBM5 RBM6 RBM8A RBMS1 RBMS3 RBP4 RBX1 RCAN3 RCBTB2 RCC1L RCHY1 RCN1 RDH11 RDH14 RECQL5 REL RENBP RERGL REV3L REXO2 RFC4 RFX3 RGS10 RGS12 RGS19 RGS2 RGS20 RHBDF1 RHBDL1 RHEB RIC3 RIC8A RIGI RIMS1 RIMS2 RING1 RINT1 RIPK2 RIPK4 RMDN1 RMI1 RMND5B RNASE6 RNASEH1 RNASEH2A RNASEL RNASET2 RNF103 RNF111 RNF122 RNF146 RNF187 RNF19B RNF208 RNF220 RNF31 RNF4 RNF44 RNF6 RNPS1 RO60 ROBO4 RPGR RPH3AL RPL15 RPL17 RPL19 RPL22 RPL23A RPL27A RPL32 RPL35A RPL36AL RPL37A RPL39L RPL41 RPLP0 RPN2 RPP14 RPP30 RPS2 RPS23 RPS27 RPS27L RPS6KA2 RPS6KA6 RPS6KB1 RPS6KC1 RPS8 RPSA RPUSD2 RRAD RRAGB RRP8 RRS1 RSAD1 RSAD2 RSBN1 RSRC2 RTF2 RTL8C RUNDC3B RUNX1 RUNX1T1 RUVBL1 RUVBL2 RYR2 S100A10 S100A4 S1PR5 SAC3D1 SAE1 SALL2 SAMD4B SAMM50 SAP30BP SARDH SAYSD1 SBSPON SCAF8 SCAND1 SCARB1 SCCPDH SCML1 SCN1A SCN1B SCN3A SCN3B SCN4A SCP2 SCRN3 SCYL2 SDF4 SEC13 SEC14L5 SEC24D SEC31B SEC61A1 SECTM1 SEL1L SEL1L3 SELENBP1 SELL SEMA3B SEMA3C SEMA3F SEMA4C SEMA4G SEMA6B SEPHS1 SERINC1 SERINC5 SERPINA1 SERPINB6 SERPINE1 SERPINE2 SERPINI1 SESN1 SET SETD3 SETD5 SF3A2 SFPQ SFSWAP SFXN1 SFXN3 SGCB SGCE SGCG SGK2 SGPP1 SGSH SGSM3 SH3GL2 SH3YL1 SHC1 SHCBP1 SHFL SHLD2 SHMT2 SHOC2 SHROOM2 SIGLEC1 SIGLEC9 SIK3 SIRPA SIRT4 SIVA1 SKIC2 SLC10A3 SLC13A3 SLC14A1 SLC15A2 SLC16A10 SLC16A3 SLC16A4 SLC17A6 SLC1A2 SLC1A3 SLC1A4 SLC25A13 SLC25A14 SLC25A15 SLC25A22 SLC25A4 SLC25A5 SLC26A4 SLC27A2 SLC2A4RG SLC2A9 SLC30A9 SLC35A1 SLC35A5 SLC35E2B SLC35G2 SLC37A4 SLC38A7 SLC41A3 SLC46A3 SLC4A3 SLC61A1 SLC7A11 SLC7A6 SLC7A8 SLC8A1 SLC8A2 SLC9A2 SLC9A6 SLIRP SMAD2 SMAD3 SMARCD2 SMARCE1 SMC4 SMCHD1 SMG1 SMG7 SMIM7 SMOX SMPX SMS SNAP25 SNAPC1 SNAPC4 SNCAIP SNCG SNF8 SNPH SNRNP27 SNRNP40 SNRPA1 SNRPC SNRPD1 SNRPF SNUPN SNW1 SNX13 SNX17 SNX19 SNX5 SNX6 SOAT1 SOBP SOCS2 SORCS3 SORD SOS1 SOX13 SOX18 SOX2 SOX21 SP100 SP110 SPAG5 SPAG9 SPATA2L SPATA7 SPATS2L SPDL1 SPG21 SPOCK3 SPON1 SPP1 SPRED2 SPRING1 SPRY2 SPTAN1 SQOR SQSTM1 SRD5A1 SREBF1 SRI SRM SRP14 SRP54 SRP72 SRPRB SRRT SRSF10 SRSF3 SRSF7 SSBP1 SSBP2 SSH3 SSNA1 SSR1 ST18 ST3GAL2 ST3GAL5 ST6GAL1 ST6GALNAC2 ST7 ST8SIA3 ST8SIA4 STAM STAMBP STAP2 STARD5 STARD8 STAT1 STC2 STEAP1 STIMATE STK10 STK17B STK24 STK3 STK38 STK4 STMN1 STOML1 STOML2 STRN3 STX12 STX4 STX7 SUB1 SUGP1 SULF1 SULT2B1 SUMO1 SUPT4H1 SUSD4 SUV39H1 SYK SYMPK SYN1 SYNCRIP SYNDIG1 SYNGR2 SYNGR3 SYNPO SYP TAC3 TACC3 TADA3 TAF10 TAF1C TAF5L TAGLN3 TAL1 TAOK3 TAP2 TAS2R16 TASOR TATDN2 TBC1D16 TBC1D22A TBC1D5 TBCA TBCB TBCC TBCE TBPL1 TBX2 TBX6 TBXA2R TCAF1 TCEA2 TCF15 TCF3 TCIM TCN1 TCP1 TCTN1 TEAD3 TECR TEFM TEK TERF2IP TERT TESC TESK1 TET3 TEX264 TF TFB2M TFDP1 TFE3 TFIP11 TFR2 TGFB2 TGFBR2 TGM1 TGS1 THAP12 THAP3 THAP4 THBD THBS1 THBS4 THNSL2 THOP1 THRA THUMPD1 THUMPD2 TIE1 TIGAR TIMM13 TIMM22 TIMM50 TIMP2 TIMP3 TIMP4 TK1 TLE3 TLK2 TLR1 TLR7 TM4SF1 TM6SF1 TM9SF3 TMED3 TMEM106B TMEM106C TMEM109 TMEM11 TMEM115 TMEM123 TMEM131 TMEM140 TMEM151B TMEM158 TMEM160 TMEM161A TMEM168 TMEM183A TMEM258 TMEM259 TMEM50B TMEM51 TMEM53 TMEM63A TMEM80 TMLHE TMPO TMPRSS4 TMUB2 TMX2 TNC TNF TNFAIP2 TNFRSF10B TNFRSF11A TNFRSF11B TNFRSF14 TNFRSF17 TNFSF8 TNIP2 TNPO2 TOM1L2 TOP2A TOP2B TP53AIP1 TP53BP1 TP53I3 TPD52L1 TPM1 TPX2 TRAF6 TRAM1 TRAPPC11 TRAPPC13 TRAPPC14 TRAPPC4 TRAPPC8 TREM2 TRIAP1 TRIM13 TRIM15 TRIM21 TRIM26 TRIM28 TRIM38 TRIM45 TRIO TRMT13 TRMT1L TRMT2A TRO TSC22D2 TSC22D3 TSEN2 TSG101 TSGA10 TSHZ2 TSKU TSLIG2 TSLIG3A TSNAXIP1 TSPAN14 TSPAN6 TSPAN7 TSPAN8 TSPYL1 TTC13 TTC19 TTC22 TTC31 TTC4 TTC9 TTF2 TUBB TUBD1 TUBGCP3 TUFT1 TULP3 TUSC2 TVP23B TXLNA TXNL4B TYK2 TYROBP U2SURP UAP1 UBAP2 UBE2D3 UBE2D4 UBE2G2 UBE2L3 UBE2O UBE2S UBFD1 UBL3 UBQLN2 UBR4 UBR7 UBXN1 UBXN2B UBXN6 UFM1 UFSP2 UGGT1 UGGT2 ULK1 ULK2 UNC13A UNC50 UNC5B UNG USB1 USF2 USP1 USP10 USP11 USP16 USP19 USP2 USP27X USP47 USP48 USP7 USP9X UTP25 UTP6 UXT VAPB VAV2 VAV3 VCP VCPIP1 VDAC2 VGF VIL1 VPS11 VPS33B VPS45 VPS4A VPS53 VPS72 VPS9D1 VRK1 VSIG10 VSNL1 WAC WAPL WARS1 WASF3 WASHC5 WBP2 WDCP WDR1 WDR37 WDR44 WDR59 WDR7 WDR73 WDR91 WFDC1 WFS1 WIF1 WIPF2 WIPI1 WLS WNT5A WRN WSB2 WWC1 WWOX WWP2 WWTR1 XBP1 XDH XK XPNPEP3 XPO1 XPO6 XPO7 XPOT XRCC6 YAP1 YARS1 YIPF4 YME1L1 YPEL1 YPEL5 YRDC YTHDF3 YWHAB YY1 YY1AP1 ZBED1 ZBED2 ZBP1 ZBTB16 ZBTB3 ZBTB33 ZBTB43 ZBTB7A ZC2HC1C ZC3H12A ZC3HAV1 ZDHHC13 ZER1 ZFAND3 ZFP2 ZFP36L2 ZFYVE21 ZFYVE26 ZKSCAN4 ZMYM5 ZNF106 ZNF112 ZNF136 ZNF142 ZNF154 ZNF165 ZNF174 ZNF195 ZNF211 ZNF215 ZNF227 ZNF234 ZNF239 ZNF253 ZNF254 ZNF264 ZNF280D ZNF318 ZNF331 ZNF34 ZNF35 ZNF354A ZNF391 ZNF426 ZNF428 ZNF442 ZNF451 ZNF484 ZNF500 ZNF510 ZNF529 ZNF550 ZNF586 ZNF589 ZNF629 ZNF669 ZNF671 ZNF688 ZNF692 ZNF711 ZNF74 ZNF75D ZNF79 ZNF83 ZNF862 ZPR1 ZSCAN31 ZSCAN32 ZSCAN9 ZSWIM1 ZSWIM8 ZWINT
